Paper: PMC6642224
Gene lists read by software from the paper's tables and supplementary files (Rummagene). Names were converted to human gene symbols, whatever the organism studied; row order is not kept.

Column: mmc3.xlsx-Supplementary_Table_1-FC_2_Q_0_05_Welch_SDs_enriched_genes_related_to_Fig_2g_and_Supplementary_Fig_4b
Caption: Supplementary Tables
Genes (943): AAK1, ABCA2, ABCA5, ABCC8, ABL2, ABR, ACIN1, ACSL6, ACTN4, ACTR1B, ADA2, ADAM22, ADCY2, ADCY8, ADCYAP1R1, ADGRL1, AFTPH, AGAP2, AGER, AGO4, AGPS, AGRN, AGTPBP1, AHCTF1, AHCYL2, AHDC1, AHI1, AIDA, AKAP7, AKR1C1, ALDOC, ALK, ALKBH8, ALMS1, AMER1, AMER2, AMER3, AMY2B, ANAPC2, ANKIB1, ANKRD12, ANKRD17, ANKRD24, ANKRD28, ANXA9, AOC2, AP1G1, AP2A2, AP2B1, APOOL, ARFGEF2, ARHGAP12, ARHGAP26, ARHGAP32, ARHGAP36, ARHGAP44, ARHGAP45, ARHGEF25, ARHGEF9, ARL10, ARMCX2, ASH1L, ASIC3, ASXL3, ATAD2B, ATAT1, ATF5, ATF6B, ATG2B, ATG9B, ATM, ATP13A3, ATP1A1, ATP1B2, ATP2A2, ATP2B2, ATP2C1, ATP6V1C1, ATP7A, ATP9A, ATXN1, AUTS2, B4GALNT4, BACE1, BAG6, BCL2, BCLAF3, BCO2, BEND4, BEND7, BEST1, BLACAT1, BLTP3A, BMPR2, BRD10, BRICD5, BRWD3, BTBD8, C1QL4, C21orf140, C22orf23, C22orf42, C2CD5, C2orf72, C3orf62, CAB39L, CABIN1, CACNA1C, CACNA1E, CACNA1G, CACNA2D3, CACNG8, CALML4, CAMK2B, CAMK2N1, CAMK2N2, CARD14, CASK, CASKIN1, CATSPERG, CCDC120, CCDC186, CCDC66, CCDC68, CCDC71, CCDC78, CCDC88A, CCDC93, CCKBR, CCNA1, CCNT2, CCSAP, CD8A, CDC42BPA, CDH18, CDHR1, CDK11A, CECR2, CELF6, CEP120, CEP164, CEP290, CERS6, CES3, CHAMP1, CHD5, CHD8, CHIC1, CHL1, CHML, CHP1, CIC, CKMT1A, CLCN3, CLK1, CLSTN3, CLVS2, CMTM4, CNGB1, CNKSR1, CNKSR2, CNOT6L, CNTN1, COL11A2, COL7A1, COPG2, CORO6, CPLANE1, CPNE5, CPNE7, CPNE9, CRTC1, CSK, CSPG5, CTC1, CTIF, CTNNA2, CTSZ, CTTNBP2, CUL4B, CXXC4, CYGB, CYLD, CYP2D7, CYP2R1, DAB2IP, DACH2, DAZAP1, DCAF15, DCAF17, DCC, DCHS2, DDAH1, DDX21, DDX42, DENND11, DENND4A, DGKB, DGKE, DHX33, DIP2B, DLG2, DMPK, DMTF1, DMTN, DNAJA4, DNAJC13, DNAJC27, DNAL1, DNER, DNM1, DOC2B, DOK5, DPY19L2, DQX1, DRD2, DSCAM, DUSP16, DUSP26, DYNC1I1, DYNC1I2, DYNC2I1, DZIP1, EBF3, EEF1A2, EEF1G, EEF2, EFNA2, EIF3J, EIF3L, EIF4B, EIF4G3, ELAVL2, ELFN2, ELMOD1, EMC10, EML5, EML6, ENC1, EPG5, EPHA3, EPHA4, EPM2AIP1, EPS15, ERC1, ERCC6, ERLIN2, ESRRG, ETV1, EVL, EXOC8, EZH1, FAM120A, FAM131A, FAM135A, FAM161B, FAM169A, FAM199X, FAM219A, FAM234B, FAM8A1, FAR1, FASN, FAXC, FBLL1, FBRS, FBXL17, FBXO2, FBXO44, FBXW2, FCHSD2, FGF13, FGF17, FMN2, FMNL1, FOXK2, FREM1, FRMD5, FRY, FSCN2, FSTL4, FXR1, G6PD, GABBR1, GABBR2, GABRA3, GALNT13, GALNT9, GATAD2B, GATD1, GDPD3, GGT7, GK5, GLRA2, GNAO1, GNAQ, GNPTAB, GOLGA2, GOLGA7B, GOLGA8A, GPAM, GPATCH11, GPLD1, GPR12, GPR173, GPR85, GPRASP3, GRAMD1B, GRID1, GRIK1, GRIN1, GRIN2D, GRIP2, GSDMB, GTPBP2, GUCA1B, HAND2, HAS3, HCN2, HDAC10, HDGFL3, HEATR5B, HERC3, HES7, HEXIM1, HGFAC, HINT3, HIP1R, HK2, HMGCS1, HNRNPU, HOXB7, HOXB9, HOXD4, HSPA1L, ICA1, IDI2, IFNAR1, IGBP1, IGLON5, IL18BP, ILDR2, INF2, INO80, INO80D, INO80E, INPP5F, INSYN1, IPMK, IQCN, IQSEC2, IREB2, IRF2BP2, ITGA2B, IZUMO4, JAKMIP1, JAKMIP3, JMY, JPH4, JRKL, KANSL1, KANSL1L, KBTBD11, KCNA6, KCNAB3, KCNC3, KCND3, KCNH2, KCNH8, KCNJ11, KCNJ12, KCNJ9, KCNN1, KCNQ3, KCTD15, KCTD2, KCTD7, KCTD9, KDM1B, KDM7A, KHDC4, KIAA1671, KIDINS220, KIF1B, KIF5C, KIFAP3, KLC3, KLHDC10, KLHL1, KLHL15, KLHL23, KLHL3, KMT2B, KNDC1, KPNA5, KRABD3, KRTAP5-1, KSR1, KTN1, LARP1, LARP1B, LAT, LENG8, LETMD1, LGI1, LHFPL4, LIG4, LMTK1, LMTK3, LPCAT4, LPGAT1, LRFN3, LRP8, LRPPRC, LRRC4B, LRRC4C, LRRC73, LRRC8C, LRRTM2, LSM11, LSM8, LTB4R, LTK, LTN1, LUC7L3, LUZP2, LYNX1, LYSMD1, LZTS3, MACO1, MACROD2, MAFK, MAGEE1, MAP2K7, MAP3K12, MAP9, MAPK3, MAPKAPK2, MAPT, MARCHF4, MARF1, MARK1, MASP2, MATCAP2, MBD6, MC4R, MCM8, MEGF9, MEX3A, MFHAS1, MFSD6, MGAT3, MGAT4A, MICU3, MIGA1, MKLN1, MLLT1, MLLT3, MNMIP1, MOB1B, MORC3, MPRIP, MSANTD4, MSI2, MSL1, MST1, MTMR9, MTSS2, MYO15B, MYPOP, MYRIP, MYT1L, NAALAD2, NACC1, NAP1L1, NAP1L2, NAP1L3, NAPB, NAT16, NAV3, NCKAP1, NDFIP1, NEBL, NECAB2, NEGR1, NEK9, NELL1, NEURL1B, NEXMIF, NF1, NHS, NHSL3, NIM1K, NIPA1, NKIRAS1, NKRF, NKX6-1, NKX6-2, NOS1, NOVA1, NPIPA1, NR2C2, NR2F1, NR6A1, NRCAM, NRG3, NRN1, NRXN1, NTN1, NTNG1, NUFIP2, NUP153, NUS1, ODAD4, OFD1, OLFM3, OPA1, OPHN1, OSBPL6, OTUD3, PABPC1, PABPC1L, PAK1, PAK5, PALM3, PANK3, PANX2, PAPOLG, PAQR7, PARP11, PARP8, PATJ, PBX2, PCBP2, PCDH17, PCDH19, PCDHA1, PCDHA3, PCDHA8, PCGF2, PCLO, PCMTD1, PCNX1, PDE4C, PDE9A, PDP2, PEAK1, PELP1, PENK, PER2, PEX26, PFKFB4, PGK1, PGM2L1, PHACTR1, PHF2, PHLPP2, PIANP, PICALM, PIKFYVE, PIP4K2B, PJA2, PKD1, PKP4, PLA2G4B, PLEKHA6, PLEKHH1, PLK5, PLPPR4, PLXNA3, PLXNA4, PLXNC1, PNMA2, PNMA3, PNN, PNPLA6, POGZ, POLI, POLR1A, POU6F1, PPEF1, PPFIA2, PPFIA3, PPIP5K1, PPIP5K2, PPM1A, PPM1H, PPP1R16B, PPP1R37, PPP1R3E, PPP2R2C, PPP3CB, PPP4R4, PRDM10, PRELID3A, PREPL, PRICKLE2, PRKAA2, PRKACB, PRKCA, PRMT8, PROCA1, PRP4K, PRPF19, PRPF39, PRRC2A, PRRT2, PRSS27, PSD2, PSD3, PTBP3, PTCH2, PTER, PTPN23, PTPN3, PTPN4, PTPN5, PTPRE, PTPRN, PTPRO, PURB, PVRIG, PYGM, PYGO1, QRICH2, R3HDM2, RAB11FIP2, RAB11FIP4, RAB1B, RAB27B, RAB30, RAB39B, RAB3GAP1, RAB3GAP2, RAB6D, RABGAP1L, RAC1, RAC3, RAD23B, RALGAPA1, RALGAPB, RANBP3, RAP1GAP, RAP1GDS1, RAPGEF5, RASAL2, RASD2, RASL11A, RB1CC1, RBFOX1, RBFOX3, RBM11, RBM25, RBM33, RBM5, RBPJ, REEP1, RENBP, RERE, REV3L, RFPL2, RFX1, RGS11, RGS9, RHOQ, RIC8B, RIMKLA, RIMKLB, RIMS1, RIMS4, RINL, RIPPLY2, RLF, RMP64, RNF112, RNF157, RNF167, RNF208, RNF215, ROBO2, RORA, RPGRIP1L, RPL10, RPL10A, RPL14, RPL19, RPL27A, RPL32, RPL4, RPL6, RPL7A, RPS18, RPS23, RPS3, RPS4X, RPSA2, RPTOR, RSBN1L, RSKR, RTP5, RUFY2, RUSC1, SALL2, SBF2, SCAI, SCML4, SCN2A, SCN3B, SCN8A, SCRN3, SCRT1, SEC62, SEMA7A, SEPTIN4, SERINC1, SERTM2, SESN3, SESTD1, SGPP2, SGSM1, SGTB, SH2D5, SH3BP2, SH3GLB1, SHANK1, SHANK3, SHISA7, SHISAL1, SHTN1, SIK1, SIK2, SIN3B, SIRT6, SLC1A1, SLC22A15, SLC24A3, SLC24A5, SLC25A12, SLC25A36, SLC25A46, SLC25A51, SLC4A5, SLC5A7, SLC6A15, SLC9A3, SLC9A6, SLIT1, SMAP1, SMG1, SMIM13, SMIM18, SMIM45, SNAP91, SNCA, SNRK, SNRNP48, SNX16, SOBP, SOS1, SPATA25, SPATA7, SPECC1L, SPG11, SPINDOC, SPTAN1, SPTBN4, SRD5A1, SRPK2, ST8SIA1, ST8SIA2, ST8SIA3, STAC2, STAG2, STEEP1, STK32A, STRN, STX1B, SV2B, SYN3, SYNM, SYNPO2, SYT13, SYT15, SYT16, SYT7, SYT9, SZT2, TAB1, TAB2, TAB3, TAC1, TAFA2, TARBP1, TATDN2, TBC1D24, TBC1D30, TBC1D32, TBC1D9, TBKBP1, TCTN2, TDRD3, TENT4A, TENT4B, TFAP4, THAP2, TIA1, TIPARP, TMEM265, TMEM39B, TMEM65, TMEM74B, TMEM81, TMEM8B, TMIE, TMTC1, TNKS, TNR, TNRC18, TPSG1, TPT1, TRANK1, TRIM13, TRIM41, TRIP12, TRPM7, TRPV1, TRPV2, TSLIG3B, TSPAN9, TSPOAP1, TSSK3, TTC14, TTC3, TTC39A, TUB, TUBB1, TUNAR, TXNDC16, UBA6, UBALD2, UBAP1L, UBE2K, UBE2QL1, UBN2, UHMK1, ULK1, UNC5D, UNC80, UPF2, USP27X, USP32, USP35, USP54, VARS2, VAV3, VPS13A, VPS36, VPS8, VSTM2A, VWA8, WASF3, WDR17, WDR35, WDR7, WDTC1, WIZ, WNK1, WSB1, WWP1, XK, XPR1, YBX2, YY1, ZBED6, ZBTB11, ZBTB12, ZBTB21, ZBTB26, ZBTB38, ZBTB41, ZBTB47, ZC3H11A, ZC3H4, ZC3H6, ZC3H7B, ZCCHC2, ZDHHC17, ZDHHC2, ZDHHC21, ZFAND3, ZFP14, ZFP30, ZFYVE26, ZKSCAN8, ZMAT1, ZMYM3, ZMYND10, ZNF10, ZNF117, ZNF160, ZNF175, ZNF177, ZNF189, ZNF197, ZNF23, ZNF25, ZNF264, ZNF280D, ZNF284, ZNF318, ZNF337, ZNF33B, ZNF354B, ZNF397, ZNF404, ZNF415, ZNF419, ZNF461, ZNF470, ZNF493, ZNF512B, ZNF527, ZNF529, ZNF532, ZNF540, ZNF608, ZNF618, ZNF654, ZNF674, ZNF700, ZNF704, ZNF740, ZNF768, ZNF793, ZNF814, ZNF827, ZNF84, ZNF841, ZNF862, ZNF865, ZP3, ZSCAN30, ZSWIM9

Column: mmc3.xlsx-Supplementary_Table_2-FC_2_Q_0_05_Welch_axon_enriched_genes_related_to_Fig_2g_and_Supplementary_Fig_4c
Caption: Supplementary Tables
Genes (849): ABT1, ACAA2, ACOT1, ACOT2, ACOT9, ACTA2, ACTB, ACTG2, ACTL6A, ACTRT3, ACY1, ADAT3, ADGRG6, ADI1, ADM, ADRM1, AEN, AGA, AGTRAP, AIMP2, AJUBA, AKIP1, AKT1, ALDH4A1, ALG12, ALG3, ALG8, AMDHD2, AMMECR1, AMOTL2, ANAPC11, ANLN, ANTXR1, ANTXR2, ANXA1, ANXA11, ANXA3, APBA3, APOBEC3C, APOBEC3F, APRT, ARAF, ARHGAP42, ARHGEF19, ARL4D, ARL6IP6, ARMH4, ATAD3A, ATP5F1D, ATP6V0E1, ATRAID, AUNIP, AURKA, AURKAIP1, AURKB, B2M, BAMBI, BAX, BCAR1, BCHE, BCL7B, BET1, BFSP1, BIN3, BLOC1S4, BLVRB, BOP1, BSG, BUB1, C12orf75, C1QBP, C1QTNF5, C1orf122, C1orf54, C4orf46, C8orf82, CARD10, CASP6, CASP7, CASTOR1, CAVIN1, CAVIN3, CBLN2, CBR1, CCDC102A, CCDC28A, CCDC92, CCNA2, CCNB1, CCND2, CCNE1, CCNE2, CCNF, CD151, CD248, CD276, CD320, CD58, CDC123, CDC20, CDC25C, CDC34, CDC42EP1, CDC42EP5, CDCA3, CDCA4, CDCA5, CDCA7L, CDCA8, CDK1, CDK2, CDK2AP1, CDK2AP2, CDK4, CDKN1A, CDPF1, CDR2, CDT1, CEBPA, CENPA, CENPN, CENPP, CFL1, CHAF1B, CHCHD3, CHEK2, CHIC2, CHLSN, CHST12, CHST3, CHST7, CHTF8, CHURC1-FNTB, CITED4, CLIC1, CLPTM1L, CMTM6, CMTM7, CNN1, CNN2, CNN3, CNP, COG8, COL18A1, COL1A2, COL26A1, COL2A1, COL4A1, COL4A2, COL8A1, COPE, COPZ2, CORO1B, COX14, CPQ, CPVL, CRELD2, CSRP1, CSRP2, CTDP1, CTF1, CTHRC1, CTNNAL1, CTSC, CTSV, CTU1, CYB561A3, CYB561D2, CYB5R2, CYP26A1, CYP27A1, CYREN, DAAM2, DAD1, DAP, DAPK3, DCTPP1, DDR2, DECR1, DENND2B, DEPDC7, DGCR6L, DHRS3, DIRAS3, DNAAF5, DNAJB6, DNAJC1, DNM2, DNPH1, DNTTIP1, DOHH, DPH1, DPH2, DSE, DTL, DTX2, DTX3L, DTYMK, DUS1L, DUSP11, DYNC2I2, EBPL, ECI2, EDNRA, EDNRB, EFHD1, EFNA4, EGFLAM, EHD1, EHD4, EIF2AK2, EIF3B, EIF4EBP1, ELK3, EME1, EMILIN2, EMP1, EMP3, ENTPD5, EPHA2, EPHB3, EPHB4, EPPK1, ERBB3, ERG28, ESPL1, EVA1B, EXOSC4, EXOSC6, EXOSC8, FAAP24, FADS2, FAM111A, FAM114A1, FAM117A, FAM174C, FAM43A, FAM89B, FANCA, FAXDC2, FBLN1, FBLN5, FBXL14, FBXO46, FBXO5, FBXW5, FDX1, FEN1, FIBIN, FJX1, FN1, FOXC2, FOXD2, FOXD3, FOXO1, FOXP4, FSTL1, FUCA2, FUOM, FXN, FZD1, FZD2, GADD45A, GADD45B, GADD45GIP1, GALNS, GAS7, GBP1, GCAT, GDF15, GDF6, GEMIN7, GET4, GFUS, GJD3, GLI2, GLIPR1, GLMP, GLRX5, GMPPB, GMPR, GNA14, GNAI2, GNG12, GNG5, GOSR2, GPAA1, GPC4, GPRC5C, GPX1, GPX7, GSTO1, GSTP1, GTF2E2, GTSE1, GULP1, GXYLT2, H2AC17, H2AJ, H2AX, H2BC12, H3-5, HACD1, HADH, HADHB, HAT1, HAUS4, HAUS8, HDHD5, HEBP1, HES1, HES6, HEXB, HEYL, HIBADH, HIC1, HJURP, HLA-A, HLA-DMA, HLX, HMBOX1, HMBS, HMG20B, HMGN2, HNRNPF, HOMER3, HPS1, HS1BP3, HSCB, HSPB1, HSPBP1, HTRA1, HTRA3, HYAL2, ICAM1, ID3, IDH2, IER2, IER5, IFITM2, IFITM3, IFNAR2, IGFBP3, IGFBP4, IGFBP6, IGFBP7, IKBIP, IL17RC, IL32, IL34, IMMP2L, IMPA2, INHBA, INSC, ISCA2, ISOC1, ISOC2, ISYNA1, ITGA1, ITGA5, JAGN1, JAM3, JMJD4, JMJD8, JTB, KAZALD1, KDELR3, KEAP1, KIAA1755, KIAA2013, KIF11, KIF15, KIF16B, KIF18A, KIF18B, KIF20A, KIF22, KIF2C, KIFC1, KPNA2, KRT18, KRT19, KRT8, LAMB2, LAP3, LAPTM4A, LASP1, LEF1, LGALS1, LGALS3BP, LGMN, LGR4, LHFPL2, LIMD2, LIMS2, LIN9, LMNB2, LOXL2, LOXL4, LPAR6, LRAT, LRCH4, LRIG3, LRRC32, LSM2, LSM4, LSR, LURAP1L, LY6E, LYPLA2, MAD2L2, MAGT1, MANSC1, MAP2K3, MAP3K20, MAPKAPK3, MCAM, MCM10, MCM2, MCM3, MCM5, MCUB, MDK, MED20, MED27, MELK, METTL23, MFAP2, MFAP4, MFSD12, MGST1, MIA, MICA, MID1, MIF, MIS18A, MMP11, MOSPD3, MOV10, MOXD1, MPG, MPST, MPV17, MPV17L2, MRM1, MRPL11, MRPL12, MRPL13, MRPL14, MRPL36, MRPL4, MRPS11, MRPS24, MRPS7, MSC, MT2A, MTG1, MTHFD1, MTMR14, MVB12A, MXD3, MXD4, MYADM, MYBL2, MYCBP, MYDGF, MYH11, MYL12A, MYL9, MYLK, NAA60, NAGA, NAGPA, NCAPD2, NCAPG, NCAPG2, NCK2, NDNF, NDUFAF3, NEDD9, NEK2, NEK6, NFKB2, NFKBIA, NHERF1, NID1, NME4, NMI, NMRAL1, NOC4L, NOG, NOMO2, NOTCH1, NOTCH2, NOTCH3, NPC2, NPPB, NPPC, NQO1, NR2F6, NSL1, NSMCE4A, NTMT1, NUBP2, NUDCD2, NUDT1, NUDT16L1, NUDT5, NUDT7, NUDT8, NUP37, NUPR1, NUSAP1, NUTF2, NXT1, NXT2, OGFR, OLFML1, OLFML2A, OPN3, OSBPL10, OSTC, OSTF1, OXLD1, PALMD, PARD3, PARL, PBXIP1, PCGF5, PCLAF, PDCD6, PDK2, PDLIM2, PDLIM3, PELO, PEX10, PFN1, PGM3, PHACTR2, PHB1, PHF19, PHLDA3, PHYHD1, PIAS1, PIEZO1, PIK3IP1, PIM2, PIM3, PIN1, PKDCC, PKMYT1, PLAC9, PLAUR, PLEKHA4, PLEKHJ1, PLIN2, PLK1, PLOD3, PLP1, PLPP3, PLSCR1, PLSCR3, PLXND1, PMAIP1, PML, PMPCA, PNPLA2, PNRC1, POC1A, POGLUT3, POLD1, POLD2, POLR2D, POLR2E, POLR2L, PPIA, PPIB, PPIC, PPIF, PPP1R14A, PPP1R35, PPP4C, PRADC1, PRDX4, PREB, PRELID1, PRSS35, PSKH1, PSMB10, PSME1, PSRC1, PTGIR, PTGR1, PTTG1IP, PUF60, PUM3, PWP2, PXDC1, PXMP2, PYGL, QPRT, RAB32, RAD51, RAD54L, RAD54L2, RAI14, RBL1, RBM38, RBPMS, RDH13, RDH14, RECQL4, RETREG3, REXO2, RFTN2, RGL1, RGS19, RHBDF1, RHOA, RHOBTB3, RHOD, RHOG, RHOJ, RMI2, RNASEH1, RND1, RNPEP, RNPEPL1, RO60, ROR1, RPA1, RPL18A, RPL26L1, RPN2, RPS28, RPS6KB2, RPUSD1, RPUSD3, RRAS, RRP36, RRP9, S100A10, S100A16, S100B, SACK1D, SARS2, SASH1, SAV1, SCAND1, SCARF2, SCLY, SCO2, SCUBE3, SDC2, SDC4, SDF2L1, SDF4, SEL1L3, SELENBP1, SEMA3B, SEMA3F, SERF2, SERPINA3, SERPINB8, SERPINH1, SERTAD4, SERTM1, SF3B4, SFT2D1, SFT2D2, SGCE, SHARPIN, SHKBP1, SHMT1, SHROOM3, SIPA1, SIVA1, SIX2, SIX5, SKA3, SKP2, SLC12A4, SLC16A1, SLC25A1, SLC25A10, SLC29A3, SLC2A8, SLC35B2, SLC39A3, SLC43A3, SLC66A3, SLFN5, SMIM7, SMPDL3A, SNAI1, SNAP23, SNRNP40, SNRPB, SNX17, SNX3, SNX33, SP100, SPARC, SPC25, SPR, SPRY1, SRM, SRPX, SRSF9, SSU72, ST3GAL4, STIL, STING1, STK10, STUB1, SULF2, SUV39H1, SWSAP1, SYNC, SYPL1, TACC3, TACO1, TAF10, TAF6L, TAGLN, TAGLN2, TANC1, TAP1, TARBP2, TBL3, TCF19, TCF3, TCIRG1, TCTN3, TEAD2, TEAD3, TECR, TEX30, TFPI2, TGFB2, TGM2, THAP11, THBD, THOC6, THOP1, TIMM13, TIMM29, TIMP3, TINAGL1, TK1, TLE2, TM7SF2, TM7SF3, TM9SF1, TMA7, TMC6, TMED1, TMED4, TMEM106C, TMEM11, TMEM121, TMEM123, TMEM134, TMEM147, TMEM158, TMEM161A, TMEM171, TMEM177, TMEM179B, TMEM203, TMEM205, TMEM219, TMEM223, TMEM35B, TMEM98, TMSB4X, TMX1, TNFRSF10B, TNFRSF12A, TNFSF13, TNMD, TOB1, TONSL, TOP2A, TP53, TPX2, TRABD, TRAF3IP2, TRAM2, TRAPPC5, TRIAP1, TRIL, TRIP13, TRIP6, TRMT2B, TROAP, TRUB2, TSC22D2, TSEN54, TSPAN15, TSPAN4, TSR3, TSSC4, TTF2, TTK, TULP3, TWF2, TXNRD2, U2AF1, UBA7, UCP2, UHRF1, UMPS, UNC50, UQCC3, UROS, VASN, VGLL3, VKORC1, VSIR, WDR1, WDR18, WDR46, WDR77, WEE1, WNT2B, XKR8, YBX3, YDJC, YIF1A, YIPF4, YTHDF2, ZBED3, ZC3HAV1, ZC3HAV1L, ZCCHC24, ZDHHC16, ZDHHC24, ZFPL1, ZNF511, ZNF524, ZNF573, ZNF575, ZNF580, ZNF593, ZNF668, ZNF775, ZNF93, ZWINT

Column: mmc3.xlsx-Supplementary_Table_5-DEGs_FC_difference_of_log_2_0_58_Student_s_t-test_0_05_with_Fos-B_expression_Venus_vs_Fos-B_and_Venus_related_to_Fig_4j_l
Caption: Supplementary Tables
Genes (200): ABCC9, ACSS3, ACTA2, ADAM9, ADAMTS15, ADAMTS16, ADAMTS18, ADGRG6, ALDH2, ANGPT1, ANXA1, ANXA5, ARHGAP11A, ARHGAP42, ARID3C, ARSJ, ASCL1, ASPM, B2M, BMP5, BRIP1, BUB1, C1QL3, C1orf54, CA14, CALB1, CCL2, CCN1, CCNA2, CD109, CDH9, CELA2B, CENPF, CFI, CFTR, CLMP, CMTM7, CNMD, CNTN5, COL21A1, COL4A1, COL5A2, CPM, CRHBP, CRYBG3, CYP4A11, DCDC2, DDB2, DLGAP5, DRGX, DSG2, DTL, EBF2, EDNRB, EFCAB12, EFHC2, ELF4, ELL2, EMP3, F11R, F2RL1, F2RL2, F5, FAM114A1, FAM53A, FKBP10, FLNA, FOSB, FOXD4, FOXD4L4, FSTL5, FZD10, FZD7, GABRG1, GADD45B, GINS2, GJA1, GNG12, GNG5B, GNRH1, GPX8, GSN, GTSE1, H1-5, H3C11, H3C7, H4C13, H4C4, HES1, HHIP, HMGB2, HOXB1, HSPB1, HSPB6, HTR1D, HTRA1, IFI16, IFITM2, IGFBP7, IL13RA1, IL18R1, ILDR2, ISL1, ITGA11, KCNA4, KCNJ3, KCNJ6, KIF14, KIF15, KIF20B, LITAF, LOC102724197, LRIG3, LTBP1, LUM, MAD2L1, MAL, MBOAT1, MC4R, MKI67, MNS1, MORC4, MTMR11, MYOF, NCAPG, NETO1, NHLH1, NOTCH2, NRP1, NSUN7, NXPH1, OLFML2A, OR2Z1, OXTR, P4HA1, PAPPA, PARP4, PAX8, PBK, PCBD2, PCDH18, PCSK1, PDLIM1, PENK, PLS3, PMAIP1, POLQ, PPL, PRAMEF11, PRSS23, PTPN3, RASGRP2, RGS16, RHPN2, RRM2, RTL1, S100A10, SDC4, SERPINH1, SGPP2, SKA3, SKAP1, SLC1A5, SLFN14, SLITRK6, SOX2, SPARC, ST18, STC2, STK26, STOM, SUCLG2, TBX20, TC2N, TCEA2, TCF7L2, TCIM, TEAD2, TFAP2B, TGIF2LY, THBS1, THBS2, TIMP1, TM4SF4, TNC, TNFRSF10D, TNR, TNS3, TOM1L1, TOP2A, TPX2, TYMS, UGT8, UTS2, VCAM1, ZC3HAV1, ZFP36L2, ZIC1, ZIC3, ZNF732
